Paper: PMC5342422 (part 3 of 3)
Source: Rummagene, which extracts columns of genes from supplementary tables. Genes are given as human symbols even where the study used another organism, and not in the table's order.

Column: oncotarget-07-55352-s004.xlsx-five_prediction_integ-gene_A
Genes (2020): AADAT AARD ABCB1 ABCB8 ABHD17B ABL1 ACAP1 ACD ACER3 ACIN1 ACOT11 ACOT12 ACP1 ACP3 ACTA2 ACTB ACTL6A ACTN1 ACTN4 ACVR1 ADAM10 ADAM9 ADAMTS8 ADAT2 ADGRB1 ADGRG6 ADH5 ADIPOQ ADM ADORA2B ADPRM ADRA1D ADRB1 AFAP1 AGA AGGF1 AGO2 AGPAT5 AGTR1 AHNAK2 AIMP1 AKAP4 AKAP7 AKAP8 AKAP8L AKAP9 AKR1C2 AKR1C4 AKT1 ALDH18A1 ALDH1A3 ALPI ALPK1 AMACR AMD1 AMPD3 AMT AMZ2 ANAPC10 ANAPC5 ANGPT1 ANK3 ANKFY1 ANKRD1 ANKRD22 ANKRD46 ANP32A ANP32B ANTXR2 ANXA1 ANXA2 ANXA5 ANXA7 AOX1 AP3B1 API5 APOBEC2 APOD APOL1 APOL3 APP APPL2 AQP11 AR ARF4 ARFGAP3 ARFGEF1 ARFGEF2 ARG2 ARGLU1 ARHGAP11A ARHGAP19 ARHGAP29 ARHGAP33 ARHGEF11 ARHGEF2 ARID1A ARID1B ARMC1 ARMC6 ARPC1A ARSB ASAP1 ASB10 ASCL3 ASF1A ASF1B ASPH ASXL1 ATAD2B ATAD5 ATG2A ATG5 ATM ATP11A ATP11B ATP1B3 ATP2C2 ATP5F1B ATP5F1C ATP6AP2 ATP6V0E1 ATP6V1C1 ATP6V1G3 ATP8B4 ATR ATRX AUH AUNIP AURKA AURKB AVPI1 AVPR2 AZIN1 B3GALT2 B3GNT2 B3GNT5 B4GALT1 B4GAT1 BAG3 BAG6 BAIAP2L1 BAP1 BARD1 BAZ1B BCAR3 BCHE BCL2 BCL6 BCL9L BCLAF1 BDNF BEND2 BEND3 BIN2 BIRC7 BLK BLM BLMH BLVRB BMP1 BMP3 BMP8A BMPER BOP1 BPNT2 BRCA1 BRCA2 BRD2 BRD4 BRD9 BRF1 BRIP1 BRPF1 BSPRY BST2 BTBD7 BTG2 BTRC BUB1B BUD13 BYSL C8A CA1 CA3 CA4 CA6 CABIN1 CACNA1S CADM1 CALD1 CALR CALU CALY CAMK2G CAPN7 CAPRIN1 CAPRIN2 CARD10 CARM1 CASP2 CASP3 CASP8 CASR CAV1 CAV3 CAVIN1 CAVIN3 CBFB CC2D1A CCAR1 CCBE1 CCDC136 CCDC138 CCDC27 CCDC50 CCDC88A CCDC88C CCL19 CCL2 CCN1 CCN4 CCNA2 CCNB1 CCNC CCNF CCNG2 CCNL1 CCNT1 CCR7 CCT8 CD109 CD151 CD163 CD164 CD226 CD276 CD38 CD46 CD52 CD63 CD81 CDA CDADC1 CDC20 CDC25A CDC25C CDC34 CDC42BPA CDC42BPB CDC42EP1 CDC45 CDC50A CDC50B CDC5L CDC6 CDC7 CDCA2 CDCA3 CDCA7 CDCA8 CDH11 CDH2 CDH26 CDH3 CDH9 CDK1 CDK4 CDK5 CDK7 CDKN1A CDKN2A CDS1 CDT1 CDX2 CEACAM1 CEACAM4 CEACAM6 CEBPG CELA2B CELF1 CEND1 CENPA CENPE CENPH CENPM CENPO CENPU CEP152 CEP170B CEP295 CEP55 CEP78 CETN3 CFH CFL2 CFTR CGRRF1 CHAC1 CHAF1A CHAF1B CHDH CHEK1 CHEK2 CHMP1A CHMP1B CHMP4C CHRD CHRNA2 CHRNA4 CKAP2 CKS1B CKS2 CLASP2 CLCA4 CLDN11 CLDN18 CLIC3 CLINT1 CLIP3 CLIP4 CLK2 CLSPN CLSTN2 CLVS2 CMAS CMTM4 CMTR1 CNBP CNN3 CNNM4 CNOT3 CNOT6L CNOT7 CNOT8 CNTLN COIL COL12A1 COL14A1 COL1A1 COL20A1 COL4A2 COL9A3 COLEC10 COMMD10 COMMD5 COMMD8 COPB2 COPE COPS2 COPS5 CORO2A COX6C CPAP CPEB3 CPNE6 CPSF1 CPSF3 CPSF6 CRB3 CREB1 CREB3 CREBBP CREBZF CRISP1 CROCC CRTAP CRY2 CRYBG2 CRYGS CSF3 CSK CSMD3 CSNK1G2 CSNK2A2 CSRP1 CTAG2 CTCF CTDSPL2 CTHRC1 CTNNB1 CTSA CTSB CTSD CTSZ CTTNBP2NL CUL1 CWF19L1 CXCL1 CXCL13 CXCL16 CXCL2 CXCR2 CXCR6 CXXC1 CYB5R4 CYP11B1 CYP11B2 CYP2S1 CYTH3 CYTH4 DACH1 DACH2 DAG1 DAPK1 DAPP1 DAZAP1 DAZAP2 DBF4 DBH DBT DCAF1 DCAF12 DCAF13 DCAF15 DCC DCK DCSTAMP DCTN6 DCUN1D1 DDOST DDX1 DDX11 DDX21 DDX28 DDX3X DDX49 DDX5 DDX6 DDX60 DDX60L DECR1 DEK DENND2B DENND3 DEPDC1 DGCR8 DGKI DHPS DHTKD1 DHX15 DHX30 DHX32 DHX36 DHX9 DIAPH3 DIP2A DKK3 DLAT DLD DLEC1 DLG1 DLG5 DLGAP3 DLGAP5 DLK2 DMKN DMP1 DMPK DMTF1 DMXL1 DNA2 DNAAF11 DNAH1 DNAH5 DNAJA2 DNAJB1 DNAJB11 DNAJB4 DNAJB6 DNAJC19 DNM1L DNM2 DNMT1 DOCK1 DOLK DONSON DOT1L DPY19L4 DPYS DRD1 DSCC1 DSG2 DSG4 DSP DSTN DTL DUOXA2 DUS3L DUSP28 DUSP3 DYNLL1 DZIP1 E2F1 E2F2 E2F5 EBNA1BP2 ECE2 ECHDC1 ECT2 EEF1A1 EEF1D EEF1E1 EFNA3 EFNB2 EFR3A EGFR EGR1 EHF EHHADH EHMT2 EIF2AK2 EIF2B5 EIF2S3 EIF3H EIF3J EIF4G2 EIF5A2 ELAVL1 ELF1 ELK4 ELL ELMO3 EMC2 EML4 EMP3 ENO1 ENOPH1 ENPP2 ENPP5 ENPP6 ENY2 EP300 EPB41 EPB41L1 EPHA2 EPHA5 EPHB3 EPPK1 EPS8 EPS8L1 EPS8L2 ERAP1 ERBB2 ERBB3 ERC2 ERCC5 ERCC6 ERICH5 ERLIN1 ERO1A ERRFI1 ESCO2 ESPN ESR1 ETS1 ETS2 ETV2 EVPL EVX1 EVX2 EWSR1 EXOC5 EXOSC2 EXOSC4 EXOSC9 EXT1 EZH2 F2RL1 F3 F5 FA2H FAAP100 FABP3 FAM114A1 FAM131B FAM135B FAM163A FAM187B FAM193A FANCA FANCD2 FANCI FARSA FASTK FASTKD2 FATE1 FAU FBL FBRS FBXL7 FBXO28 FBXO3 FBXO31 FBXO32 FBXO40 FBXO46 FBXO5 FBXW7 FCER2 FCHO2 FDX1 FEN1 FER FERMT1 FETUB FEZ2 FEZF2 FFAR2 FGD1 FGF12 FGF8 FGFBP1 FGFR1 FGL1 FGR FHL5 FKBP14 FKBP1B FKBP8 FLII FLNA FLNB FN1 FNDC3B FNTA FOS FOSL1 FOXA1 FOXF1 FOXH1 FOXL1 FOXM1 FOXO3 FOXQ1 FRAT2 FRMPD4 FRRS1L FSTL3 FUS FUT1 FUT3 FXR1 FXYD1 FXYD3 FYN FYRD1 FYTTD1 FZD6 FZD9 FZR1 G3BP2 GABPA GABRA1 GABRG3 GALNT11 GALR1 GARRE1 GART GAS2L1 GATAD2B GBF1 GBP1 GBP3 GCC2 GCDH GCNT2 GDE1 GDF15 GDF7 GDI2 GDNF GDPD1 GDPD4 GEMIN4 GFOD1 GFUS GGA1 GGA3 GH1 GIGYF2 GIMAP1 GIMAP4 GIMAP5 GIMAP6 GIMAP8 GIN1 GINS2 GIPC1 GJB2 GJB3 GJB4 GK5 GLB1 GLE1 GLIPR1 GLRX3 GLS2 GML GMNN GMPS GNAS GNAT1 GNB4 GNE GNG12 GNS GOLIM4 GOLM1 GP5 GPAT3 GPR160 GPR171 GPR18 GPR183 GPR22 GPR3 GPR68 GPR87 GPRC5A GPRC6A GPT GPX8 GRAP2 GRB7 GRHL2 GRHL3 GRID1 GRIK1 GRIN2C GRIN3A GRINA GRK7 GRTP1 GRWD1 GSDMC GSK3B GSN GSTO2 GTF2A2 GTF2B GTF2H1 GTF3C4 GTPBP1 GTSE1 GUCA2B GUCY2D GYPB GYPE H1-3 H2AX H2AZ1 H3-5 H4C7 HACD1 HACD3 HADH HAS2 HAUS1 HBEGF HBS1L HCFC1 HDAC1 HDAC2 HDHD5 HECW1 HELLS HERC3 HERC6 HES1 HEXB HFE HIF1A HIP1R HLA-G HMGB1 HMGB2 HMMR HNRNPA2B1 HNRNPC HNRNPCL1 HNRNPD HNRNPF HNRNPH3 HNRNPM HNRNPR HOXA13 HOXB8 HOXD12 HPD HRAS HSD3B2 HSF2 HSP90AA1 HSP90AB1 HSPA1A HSPA4 HSPB6 HTN1 HTR3C HTR3D HTR4 HTRA1 HVCN1 IARS1 IARS2 IBSP ICAM1 ID1 IDI1 IFFO1 IFIT1 IFNA6 IFNGR1 IFRD2 IFT56 IGF1 IGF1R IGF2BP2 IGF2R IGFBP7 IGSF10 IKBIP IL13 IL16 IL17A IL17RB IL18 IL20RA IL3RA ILF3 ILK ILKAP IMPA1 INS INSL6 INSR INTS12 INTS4 IQCC IQGAP2 IRF2 IRF2BP1 IRF6 IRF7 ISG15 ISL1 ISM2 ITGA2 ITGA3 ITGAV ITGB3BP ITPKC ITPR2 ITSN1 IZUMO1 JADE2 JPH3 JUN KANK2 KAT2B KCND3 KCNG3 KCNG4 KCNH4 KCNJ15 KCNJ5 KCNMB3 KCNQ3 KCTD11 KCTD13 KCTD14 KCTD15 KCTD21 KCTD8 KDELR2 KDELR3 KDM3A KDM4B KDM6B KDR KERA KHDC4 KHDRBS1 KHDRBS3 KHSRP KIF11 KIF15 KIF18A KIF20A KIF20B KIF23 KIF2C KIFBP KIFC1 KIFC2 KLF10 KLF4 KLF5 KLHL1 KLHL24 KLHL40 KLHL8 KLK1 KLK15 KMT2A KMT2D KNG1 KNTC1 KRABD3 KRAS KRI1 KRT16 KRT19 KRT27 KRT4 KRT72 KRT84 LAMA4 LAMB2 LAMB4 LAPTM4A LARP1 LARP6 LARP7 LATS1 LATS2 LBR LCN6 LCORL LCT LDB2 LDOC1 LEPROT LGALS1 LGI4 LHFPL6 LIF LIG1 LIG3 LIN7C LIPH LMAN1 LMAN1L LMBRD1 LMLN LMNB1 LMNB2 LMOD1 LNPEP LOX LOXL2 LPA LRATD2 LRCH4 LRP12 LRRC1 LRRC15 LRRC31 LRRC34 LRRC40 LRRC8E LRRTM3 LRTM1 LSAMP LSM7 LSP1 LTBR LUC7L3 LY6G6D LY6K LYAR MAD1L1 MAD2L1 MADD MAF MAGEC1 MAGEL2 MAGI1 MAGOH MAK16 MAL2 MANEA MAP1LC3B MAP1S MAP2K4 MAP2K7 MAP3K3 MAP3K7 MAP3K9 MAP7 MAPK1 MAPK3 MAPK8IP3 MARS2 MARVELD3 MASP1 MBD3 MBNL1 MBTPS1 MBTPS2 MCCC1 MCF2 MCFD2 MCM10 MCM2 MCM3 MCM5 MDC1 MDM4 MEAK7 MECP2 MED16 MED21 MED4 MED7 MELTF MET MFN1 MFNG MGRN1 MGST2 MIER2 MISP MKI67 MLF2 MLH1 MLLT10 MMACHC MMADHC MME MMP16 MMP9 MND1 MNX1 MON1B MPDZ MPP7 MPZL2 MRFAP1L1 MRPL12 MRPL13 MRPL18 MRPL2 MRPL3 MRPL37 MRPL39 MRPL42 MRPL47 MRPS15 MRPS2 MRPS25 MRPS35 MRPS7 MT2A MT4 MTA1 MTBP MTDH MTF2 MTFR1L MTOR MTREX MTSS1 MUC16 MUC4 MUSK MUTYH MVP MYB MYBPH MYC MYDGF MYH13 MYH14 MYH2 MYH3 MYH4 MYH7 MYH7B MYH8 MYH9 MYL11 MYL12A MYL2 MYLK MYNN MYO1E MYO5C MYO6 MYOCD MYOF MYOM2 NAA15 NAA16 NAA50 NAAA NAALADL2 NAE1 NAP1L4 NARS2 NASP NAT10 NBEAL2 NBR1 NCALD NCAPD2 NCAPD3 NCAPG NCAPH2 NCBP1 NCBP2 NCEH1 NCF4 NCLN NCOA4 NCOA5 NCOA6 NCR1 NDC80 NDRG1 NDST4 NDUFAF4 NDUFS4 NECTIN2 NEFM NEIL3 NEK2 NEMP1 NEU3 NEUROG2 NEXN NF1 NFATC3 NFE2L2 NFIL3 NFIX NFKB1 NFYB NHSL3 NIPAL2 NLE1 NLGN1 NLGN3 NLRP12 NLRP8 NMNAT3 NOC2L NOC3L NOL11 NOL12 NOL3 NOL4 NOLC1 NONO NOP56 NOS1 NOTCH4 NPAS4 NPBWR1 NPHS1 NPM3 NPNT NPPA NPTN NPY4R NR1H4 NR4A3 NRAP NRF1 NRROS NSD1 NSD2 NSMCE4A NT5C1A NT5E NUDT21 NUP160 NUP188 NUP205 NUP54 NUSAP1 NXPE1 OBI1 OC90 ODAM ODF1 OMD OPA1 OPLAH OPRPN OPTC OPTN OR1I1 OR2C3 OR2D2 OR2H1 OR2J3 OR2T10 OR2T33 OR2T5 OR51T1 OR5C1 ORM1 ORM2 OSGEPL1 OSR2 OSTM1 OTUD6B OVOL2 OXR1 P2RX1 P2RX2 P2RX6 P2RY1 P2RY13 P3H1 P3H2 P4HA2 PAAF1 PABPC1 PABPC3 PACS2 PADI3 PAICS PALLD PALS1 PAPOLG PARG PARP1 PARP10 PARVA PARVG PATJ PATZ1 PAXBP1 PBK PBOV1 PBRM1 PCDHA6 PCDHB11 PCDHGA2 PCLAF PCNA PCNT PDCD10 PDCD11 PDE12 PDE4C PDE6C PDGFC PDIK1L PDLIM5 PDSS1 PDX1 PEG3 PERP PES1 PEX2 PEX5L PFKFB2 PFN1 PGAM5 PGAP3 PGC PGGT1B PGPEP1 PHACTR3 PHB2 PHC3 PHF1 PHF11 PHF2 PHF20L1 PHF7 PHLDB1 PHOX2B PIAS4 PICALM PIGX PIGZ PIK3C2A PIK3CA PIK3CB PIKFYVE PILRA PIN1 PINK1 PIP PKMYT1 PKP3 PLA1A PLA2G1B PLA2G2F PLA2G4D PLAAT1 PLAT PLCE1 PLCG2 PLD5 PLEKHF2 PLEKHG3 PLEKHH1 PLGRKT PLK1 PLK2 PLK4 PLLP PLN PLOD1 PLOD3 PLPP6 PLVAP PLXNB2 PM20D2 PNLIPRP1 PNMA1 POLA2 POLD1 POLE POLE2 POLQ POLR1B POLR2A POLR2L POLR3F POLR3K POT1 POTEE POTEH POU2F1 PPAN PPEF2 PPIC PPL PPM1A PPM1L PPP1CC PPP1R12A PPP1R12B PPP1R13L PPP1R15A PPP1R3A PPP1R3D PPP1R8 PPP2R1B PPP2R3A PPP2R3C PPP4R3A PPP5C PPRC1 PRC1 PRIM1 PRIM2 PRKAG2 PRKAG3 PRKCD PRKCSH PRKDC PRKRA PRM2 PRNP PRODH2 PROK1 PROSER2 PRPF18 PRPF38A PRPF6 PRR14 PRR5 PRRG2 PSAP PSEN1 PSMA1 PSMA5 PSMC3 PSMD12 PSMD6 PSRC1 PTBP1 PTCH1 PTCH2 PTEN PTGES3 PTK2 PTN PTP4A1 PTP4A3 PTPN12 PTPN22 PTPN3 PTPN6 PTPRF PTPRM PTPRN2 PTX3 PUM2 PURG PXN PYCR3 PYGM PYGO2 RAB1A RAB28 RAB5A RAB8A RAB9B RAC1 RAC2 RAD17 RAD21 RAD23B RAD51 RAD51AP1 RAD54L RAI14 RALB RALGPS1 RAMP1 RANBP1 RANBP3 RANBP9 RARS1 RASA1 RASA2 RASSF8 RAX2 RB1 RBM10 RBM12 RBM12B RBM15 RBM26 RBM47 RBM7 RBPMS RC3H2 RCAN3 RCC1 RCC2 RCOR3 RDH13 RDH16 RECQL RECQL4 RELA RELT RESF1 REXO2 REXO4 RFC3 RFC4 RFC5 RFNG RFX4 RFXAP RGS18 RGS19 RHBDF1 RHOA RHOC RHOT2 RHPN1 RHPN2 RIDA RIMS2 RIPK4 RIT2 RLN2 RMDN1 RMI1 RMND5A RNASE2 RNASEH2A RNF112 RNF113B RNF138 RNF139 RNF146 RNF168 RNF19A RNF38 RNF6 RORB RPE RPE65 RPL10 RPL11 RPL18A RPL27A RPL35A RPL36 RPL5 RPL8 RPP14 RPS24 RPS3 RPS6 RPS6KA1 RPS6KB1 RRAGB RRAS RRAS2 RRM1 RRM2 RRM2B RRN3 RRP1B RSPO2 RSRP1 RTEL1 RTP1 RTP4 RUBCN RUNX1 RUSC2 RXFP1 RYK RYR2 S100A14 S100P SACK1F SAFB SAFB2 SALL3 SAMD1 SAMD7 SARS2 SART3 SBNO1 SC5D SCAI SCEL SCHIP1 SCIN SCN1B SCN2B SCNN1A SCRT1 SCYL2 SDC1 SDC2 SDF4 SDHB SDHD SDR9C7 SEC24B SEC62 SEL1L SELENOF SEMA3B SEMA4B SEMA4G SEMA5A SENP2 SERINC1 SERPINA2 SERPINA4 SERPINB11 SERPINB13 SERPINB3 SERPINB5 SERPINB6 SERPINB8 SERPINH1 SERPINI1 SERTAD1 SETD2 SEZ6L SF1 SF3A2 SF3B1 SFI1 SFPQ SFRP5 SFTPC SFXN4 SGCB SGK1 SGMS2 SGSM3 SGTA SH2D4A SH3BGRL3 SH3D19 SH3GL1 SH3RF1 SHB SHC1 SHPRH SHROOM3 SI SIGLEC7 SIGLEC8 SIL1 SIX3 SKIC8 SKIL SKP1 SLA SLBP SLC10A7 SLC12A1 SLC17A9 SLC18A2 SLC19A1 SLC22A13 SLC22A2 SLC22A3 SLC25A32 SLC26A5 SLC27A1 SLC2A1 SLC2A2 SLC2A5 SLC30A4 SLC30A5 SLC30A8 SLC35A2 SLC35B4 SLC35D2 SLC37A3 SLC38A11 SLC38A2 SLC39A13 SLC39A2 SLC39A4 SLC44A3 SLC45A3 SLC4A4 SLC6A18 SLC7A13 SLC7A14 SLC8A1 SLC9D1 SLITRK3 SLTM SMAD2 SMAD3 SMAD4 SMAD5 SMAD9 SMARCA4 SMARCB1 SMARCC1 SMC1A SMC2 SMC3 SMC4 SMC6 SMCHD1 SMCP SMG6 SMIM8 SMPD1 SMPDL3A SMR3B SMURF2 SMYD1 SNAI2 SNAP23 SND1 SNRNP200 SNRNP70 SNRPA SNX13 SNX2 SNX33 SNX7 SOCS1 SOHLH2 SOX10 SOX14 SOX21 SP1 SP100 SP8 SPAG1 SPAG11B SPAG5 SPAG8 SPAG9 SPAST SPATA16 SPATS1 SPINT1 SPRED1 SPTLC1 SPTLC3 SQLE SRC SRD5A2 SRMS SRPK1 SRPX SRRM1 SRRT SRXN1 SS18L1 SS18L2 SSBP1 SSTR4 ST14 ST18 ST3GAL1 ST6GAL1 ST6GALNAC2 STAC STAC3 STARD10 STARD3NL STAT3 STATH STIL STIP1 STK24 STMN1 STMN2 STMN3 STON1-GTF2A1L STRAP STRBP STRN4 SUCLA2 SULT2B1 SUMO1 SUMO4 SUPT5H SURF4 SUV39H1 SUV39H2 SUZ12 SVIL SYCP1 SYNJ1 SYT6 SYTL1 TAB2 TACC3 TACR1 TACSTD2 TAF12 TAF2 TAF5 TAF9 TAOK1 TAOK2 TAOK3 TAP1 TAPT1 TAS2R38 TBC1D10B TBC1D31 TBX4 TC2N TCERG1 TCF21 TCF3 TCL1A TDP1 TEAD3 TELO2 TEX10 TFCP2 TFG TFPI TG TGFBI TGFBR1 TGM3 TGM6 TGM7 THAP7 THBS1 THOP1 THPO THRSP THYN1 TIA1 TICRR TIPARP TJP1 TJP3 TK1 TLCD1 TLK2 TLN1 TLR2 TLR4 TM4SF18 TM4SF19 TM9SF2 TM9SF3 TMC4 TMED2 TMEM125 TMEM132D TMEM135 TMEM158 TMEM165 TMEM184A TMEM184B TMEM192 TMEM207 TMEM209 TMEM230 TMEM263 TMEM35A TMEM39B TMEM43 TMEM44 TMEM45B TMEM51 TMEM65 TMEM67 TMEM74 TMPRSS11F TMPRSS4 TMPRSS6 TMTC4 TNFAIP1 TNFAIP3 TNFRSF12A TNFSF10 TNFSF15 TNIK TNIP1 TNK1 TNK2 TNPO2 TNR TNS4 TOE1 TOM1L2 TOMM22 TOP1MT TOP2A TOP2B TP53 TP63 TPH1 TPM1 TPM4 TPRG1 TRA2B TRAF3IP3 TRAIP TRAPPC9 TRDN TRIB1 TRIM23 TRIM24 TRIM29 TRIM46 TRIM49 TRIOBP TRIP6 TRMT13 TRMT5 TRMT61A TRMU TRPC4 TRPC7 TRPM4 TRPM6 TRPS1 TRPV6 TSLP TSNARE1 TSPAN1 TSPAN4 TSPO TSPYL5 TSSK3 TTC14 TTK TUBA1B TUBB TUBB3 TUBE1 TXLNA TYK2 TYMS UBA1 UBA2 UBA7 UBE2H UBE2N UBR4 UBR5 UBTD1 UBXN6 UGCG UGP2 UGT1A8 UGT3A1 UQCRB UQCRC2 USO1 USP1 USP13 UTS2 UTS2B VAMP3 VCL VEGFC VHL VIPR1 VIRMA VPS13B VPS26A VPS26C VPS28 VPS4A VPS54 VPS8 VWA3A WAS WASHC4 WASHC5 WDHD1 WDR37 WDR43 WDR62 WDR7 WDR76 WDR83 WDR86 WNK1 WNT2B WNT7B WWTR1 XAB2 XIRP1 XPO7 XRCC2 XRCC3 YAP1 YEATS2 YEATS4 YIPF1 YIPF4 YIPF5 YJU2B YPEL1 YTHDC1 YWHAE YWHAH YWHAZ ZBED4 ZBTB11 ZBTB16 ZBTB17 ZBTB39 ZBTB44 ZBTB48 ZBTB6 ZBTB7A ZC3H12A ZC3H4 ZC3H7B ZC3HAV1 ZCCHC24 ZCCHC4 ZCCHC7 ZCCHC8 ZDHHC7 ZEB2 ZFHX3 ZFP36 ZFP41 ZFP82 ZFPM2 ZFYVE21 ZGRF1 ZHX1 ZHX2 ZMAT3 ZMYM2 ZNF107 ZNF121 ZNF136 ZNF207 ZNF227 ZNF248 ZNF273 ZNF274 ZNF385D ZNF407 ZNF44 ZNF442 ZNF491 ZNF500 ZNF511 ZNF517 ZNF580 ZNF589 ZNF593 ZNF611 ZNF614 ZNF615 ZNF623 ZNF625 ZNF654 ZNF670 ZNF69 ZNF696 ZNF7 ZNF700 ZNF707 ZNF711 ZNF775 ZNF780A ZNF792 ZNF84 ZSWIM2 ZSWIM8 ZWILCH ZWINT ZXDC

Column: oncotarget-07-55352-s004.xlsx-five_prediction_integ-gene_B
Genes (1375): ABCC3 ABHD11 ABI3 ABL2 ABT1 ACP1 ACSM1 ACTB ACTN4 ACVR1 ACVR2A ADAM10 ADAM9 ADAMTS1 ADCY8 ADGRG1 ADNP ADRB1 ADSL AGER AGRN AHNAK AIF1 AIFM1 AIP AK2 AKAP17A AKAP8L ALDOB ALS2CL AMIGO2 ANAPC10 ANAPC2 ANAPC5 ANKRD46 ANP32E ANTXR1 ANXA1 ANXA2 ANXA4 ANXA5 AOX1 AP1G2 AP2S1 APBB1IP API5 APOA2 APOB ARF1 ARFGAP1 ARFGEF1 ARFGEF2 ARHGAP11A ARHGAP19 ARHGEF1 ARHGEF16 ARHGEF5 ARL1 ARL14 ARL6IP4 ARPC1A ARPC5 ARSJ ASAP1 ASNS ASPH ATAD5 ATM ATP2B3 ATP2C2 ATP5PB ATP6AP2 ATP6V0A2 ATP6V0E1 ATP6V1A ATP6V1C1 ATP8B1 AURKA AURKB AXL AZIN1 B3GNT2 B4GALNT3 B4GALT1 B4GAT1 BACH1 BAP1 BARD1 BAZ1B BCAR3 BCL9L BCLAF1 BEX3 BIRC5 BMP1 BMP8A BMPR1A BNC2 BPTF BRAF BRCA1 BRCA2 BRD2 BRF1 BRIX1 BSPRY BUB1 BYSL CABIN1 CACNA1G CALD1 CALU CAMKK2 CAND1 CANX CAPN1 CAPN15 CAPN2 CAPN7 CAPRIN1 CARD10 CARM1 CARS1 CASP8 CASS4 CATSPERG CAV1 CAV2 CAVIN1 CAVIN3 CCAR1 CCDC138 CCDC88A CCL24 CCN1 CCN2 CCNA2 CCNB1 CCNB2 CCNC CCND1 CCNE2 CCNF CCNG2 CCNT1 CCNT2 CCR7 CCT2 CCT5 CD109 CD151 CD163 CD164 CD276 CD44 CD46 CD48 CD52 CD58 CD59 CD6 CD63 CD7 CD79A CD79B CD84 CD9 CDC20 CDC25C CDC42BPB CDC42EP1 CDC42EP2 CDC5L CDC7 CDCA3 CDCA7 CDCA8 CDK1 CDK11A CDK16 CDK19 CDK2 CDK9 CDKN3 CDS1 CDX1 CEACAM3 CEBPB CELA2B CENPA CENPF CENPI CENPL CENPM CENPN CENPO CENPU CEP131 CEP152 CEP55 CERK CETN2 CFB CFI CFL2 CGN CHAC2 CHAF1A CHD4 CHDH CHEK1 CHEK2 CHERP CHKA CIT CKAP5 CKS1B CLCN7 CLDN3 CLDN4 CLDND1 CLINT1 CLIP1 CLK1 CLPTM1 CMAS CNBP CNIH1 CNKSR1 CNNM3 CNOT10 CNOT3 CNOT8 COL4A2 COL6A2 COPB2 COPS5 COPS7B COPS8 CORO1A CORO1B COX5A CPA4 CPNE1 CPSF1 CPSF6 CR1 CRABP2 CRB3 CREB1 CRIM1 CRY2 CSH1 CSH2 CSNK1E CSNK1G2 CSNK1G3 CSNK2A1 CSNK2B CST3 CSTB CTBS CTCF CTDSPL2 CTNNB1 CTNND1 CTSB CTSS CTTN CUEDC1 CUL1 CUL4B CUL7 CUL9 CWF19L1 CXCL16 DAB2 DBF4 DCAF16 DCK DCTN1 DCTN4 DCTN6 DDIT3 DDR1 DDR2 DDX11 DDX3X DDX46 DDX51 DDX55 DDX6 DEFA6 DEFB118 DEK DEPDC5 DERL1 DFFB DGUOK DHFR DHRS3 DHX9 DKK3 DLAT DLD DLG1 DLGAP4 DLGAP5 DMKN DNAJA2 DNAJB6 DNAJC10 DNASE1L2 DNM1L DNMT1 DONSON DPEP2 DPYSL3 DRAP1 DSC3 DSCC1 DSG2 DSP DSPP DSTN DTL E2F1 E2F2 E2F8 E4F1 ECT2 EDC4 EDN1 EEF1E1 EFNA1 EGFR EHD2 EHF EHMT2 EIF2AK2 EIF2B1 ELF3 ELMO3 ELOVL1 EMC2 EML4 EMP1 EMX1 ENO1 ENOPH1 ENTPD2 ENY2 EP300 EPAS1 EPB41 EPCAM EPHA1 EPHA2 EPHB2 EPHX1 ERBB3 ERC2 ERCC1 ERCC4 ERCC6L ERLIN1 ERN2 ESPL1 ESRP2 ESRRA EVPL EXO1 EXOC5 EXOSC5 EXPH5 EZH2 F11R F13B F2RL1 FA2H FAABTP FAAP24 FAM193B FANCA FANCC FANCD2 FANCG FANCM FARSA FASTKD2 FASTKD4 FBN1 FBXO17 FCER2 FCGR3A FCGR3B FEN1 FERMT2 FETUB FH FKBP8 FNDC3B FNTA FOS FOSB FOSL1 FOXM1 FOXN4 FRK FRMD6 FSCN2 FSTL1 FUBP1 FUS FUT1 FXYD3 FZD6 FZR1 GALE GARIN4 GART GDAP1 GDE1 GDF15 GEMIN5 GEN1 GGA2 GGA3 GH1 GHRHR GIMAP1 GIN1 GINS1 GINS2 GIPC1 GJA8 GJB2 GJB3 GLP1R GLRX3 GLS2 GMIP GMPR2 GNAI2 GNAI3 GNB4 GNE GNG11 GNS GOLT1A GPHRB GPR32 GPR68 GPRC5A GPX8 GRB2 GRHL1 GRHL2 GRHL3 GRIA3 GRID1 GRID2 GRIN1 GRK2 GRK6 GRM4 GSDME GTF2H3 GTF3C3 H1-10 H2AZ2 H3-5 HACD3 HAMP HAT1 HAUS2 HBS1L HCFC1 HCLS1 HEBP1 HELLS HEXB HIPK4 HIRIP3 HLA-B HLA-C HLA-E HMGA2 HMGB1 HMGB2 HMGN1 HNRNPA1 HNRNPA2B1 HNRNPA3 HNRNPC HNRNPF HNRNPH1 HNRNPM HNRNPR HNRNPUL1 HOOK2 HOXB8 HRH4 HRNR HSD3B2 HSPA13 HSPA4 HSPA8 HSPD1 HTRA1 IARS2 ID1 IFI27 IFI35 IFNGR1 IFT46 IGFBP3 IGFBP6 IKBKE IKZF1 IL13RA1 IL17RC IL18 IL20RB IL6 ILF2 ILF3 IMPG1 INCENP ING5 INHBA INSIG1 INSL6 IPO4 IQCB1 IRAK1 IRAK4 IRF2BP1 IRF6 IRF9 ITCH ITFG1 ITGA2 ITGA5 ITGAV ITGB1 ITGB6 JAZF1 JUP KANSL1 KCND3 KCNH6 KCNJ5 KCNJ9 KDELR3 KDF1 KDM2B KDM3B KHDRBS1 KHK KHSRP KIAA1217 KIF11 KIF13A KIF14 KIF15 KIF1A KIF20A KIF2A KIF2C KIFC1 KIR2DL1 KIRREL1 KLF1 KLHL12 KLHL23 KLK2 KMT2B KNTC1 KRT15 KRT6B KRT7 KRT76 KRT80 KSR1 LAD1 LAIR1 LAMA5 LAMB2 LAMB3 LAMC1 LAMC2 LAMP2 LARP6 LAT2 LATS2 LBR LCP2 LGALS1 LGALS3 LIF LIG1 LIG4 LILRA2 LILRB3 LILRB5 LIMA1 LIN9 LIPT1 LLGL2 LMAN1 LMBRD1 LMNA LMNB1 LOXL2 LPP LRP10 LRP12 LRRC1 LRRC40 LRRC8E LRTM1 LSM8 LTB4R LTBR LUC7L2 LUC7L3 LYRM7 MAD2L1 MAP1LC3B MAP3K11 MAP3K13 MAP3K15 MAP3K3 MAP3K4 MAP3K7 MAP3K9 MAP4K1 MAP4K3 MAP4K5 MAP7 MAPK13 MAPK14 MAPK8IP3 MAPKAPK5 MAPRE1 MARK1 MARK2 MARS2 MARVELD2 MAST2 MAST3 MAT2A MATCAP2 MATR3 MBD3 MBNL1 MBTPS2 MCL1 MCM2 MCM3 MCM4 MCM6 MCM7 MDC1 MDM4 MED12 MED16 MED17 MED21 MED24 MELK MEN1 MEOX2 MET MGAT2 MGAT4B MINPP1 MIX23 MLLT10 MLLT6 MMADHC MMP14 MNDA MOCS3 MPZL1 MPZL2 MRPL13 MRPL19 MRPL3 MRPL38 MRPL42 MRPS12 MRPS35 MS4A6A MSH2 MSH6 MSL2 MSRB3 MST1R MSTN MT2A MTF2 MTFR1 MTOR MTREX MUC16 MUTYH MXD3 MXRA7 MYBBP1A MYBL2 MYH6 MYL12B MYO1E NACA NACA2 NADK NAP1L1 NAP1L4 NASP NAV3 NBL1 NCAPD2 NCAPG NCAPG2 NCAPH NCBP1 NCKAP1L NCOA6 NCOR2 NCR1 NCS1 NDC1 NDC80 NDUFAF4 NECTIN1 NECTIN4 NEDD4 NEIL3 NEK2 NELFB NEMP1 NEU1 NF1 NFATC3 NFE2L2 NFKBIA NFYB NHP2 NKG7 NMD3 NME1 NMT2 NMUR1 NNMT NOC4L NONO NOP53 NOP56 NPC2 NR2F6 NRBF2 NRF1 NRIP2 NSUN6 NTRK1 NUCLEOLIN NUDT1 NUDT21 NUF2 NUP153 NUP160 NUP188 NUP42 NUS1 NXF1 OAS1 OAS2 OAS3 OASL OBSCN OCRL OIP5 OMD OPRK1 OR10J1 OR8B8 OSBPL2 OSMR OVOL1 OVOL2 OXSR1 P2RX2 P2RY2 P3H1 P4HB PABPN1 PAK1IP1 PAK4 PAK6 PALB2 PARP1 PARP14 PARVA PASK PATJ PBX2 PCBP4 PCLAF PCNA PDCD10 PDCD5 PDE4C PDGFC PDGFRA PDIK1L PDPK1 PDSS1 PDXK PEA15 PERP PEX13 PEX2 PFKFB2 PGF PHB2 PHF1 PHF21A PHF5A PHF6 PHKA2 PHKG1 PHKG2 PHLDA1 PIAS4 PICALM PIK3CA PIK3R4 PILRA PIMREG PINK1 PIP5K1A PKD2L2 PKMYT1 PLAT PLAUR PLCD3 PLEC PLEK2 PLEKHA6 PLIN3 PLK1 PLK4 PLOD1 PLOD2 PLPP2 PLS1 PLXNB1 PMS2 PNN PNO1 POGK POGZ POLA1 POLA2 POLD1 POLD3 POLE POLE2 POLI POLM POLQ POLR1B POLR2A POLR2D POLR2E POLR2K POLR3C POMT2 POU2F1 POU4F3 POU6F2 PPAN PPIG PPIH PPP1R10 PPP1R13L PPP1R2 PPP1R3A PPP2R3A PPP2R5A PRB3 PRDX3 PRKAA1 PRKACG PRKAR2A PRKCA PRKCH PRKCI PRKCSH PRKCZ PRKDC PRKRA PROCR PRP4K PRPF18 PRPF19 PRPF38A PRRG2 PRRG4 PRSS16 PRSS23 PSEN1 PSMA2 PSMA3 PSMB8 PSMC3 PSMC6 PSMD10 PSMD12 PSMD6 PTCRA PTEN PTGDR2 PTGES3 PTGFR PTGIR PTK2 PTK6 PTMA PTPN11 PTPN14 PTPN21 PTPN6 PTPRC PTPRF PTPRU PTPRZ1 PUM2 PUS1 PXDC1 PYGO2 R3HDM1 RAB11FIP5 RAB1A RAB23 RAB25 RAB5A RACGAP1 RAD17 RAD23B RAD51 RAD51AP1 RAD54B RAD54L RAF1 RAI14 RALB RANBP2 RANBP9 RAPSN RARA RARS1 RASAL2 RASSF7 RASSF8 RBBP4 RBL1 RBM12 RBM12B RBM14 RBM15 RBM26 RBM38 RBM39 RBMX RECQL RECQL4 REG1A REG3A REXO2 RFC2 RFC4 RFC5 RHAG RHEB RHOA RHOC RHOT2 RIDA RIMS2 RIN2 RIOK1 RIOK3 RIPK2 RIPK4 RMND5A RND3 RNF11 RNF138 RNF14 RNF146 RNF39 RNF40 RNF43 RORA ROS1 RPAP3 RPE RPIA RPL10A RPL11 RPL30 RPP14 RPRD2 RPS11 RPS14 RPS16 RPS5 RPS6KA4 RPS6KA6 RPS6KB1 RRAS RRBP1 RREB1 RRM1 RRM2 RRN3 RRP1B RSBN1 RSKR RTL8C RTP4 RUNX1 RUSC2 RUVBL2 RYK S100A10 S100A11 S100A13 S100A14 S100A2 S100A3 S100A6 S100G SACK1B SAFB SAMD4A SCNN1A SCNN1D SCYL2 SCYL3 SDC2 SDC4 SDHB SDHC SDHD SEMA3C SEMA4A SEMA4B SEMA4D SEMG2 SENP1 SENP2 SENP7 SERPINB5 SERPINB6 SERPINB7 SERPINB8 SERPINE1 SERPINH1 SESN1 SF1 SF3A2 SF3B2 SFPQ SFTPB SGK3 SGMS2 SGO1 SGPP1 SH2D3A SHPRH SIDT1 SIGLEC1 SIGLEC8 SIK1 SIVA1 SKP2 SLC12A4 SLC13A1 SLC16A5 SLC19A1 SLC1A4 SLC22A8 SLC25A10 SLC25A19 SLC25A40 SLC2A1 SLC30A5 SLC37A1 SLC38A2 SLC38A6 SLC39A7 SLC4A1 SLPI SMAD3 SMARCB1 SMARCC2 SMC1A SMC2 SMC3 SMC4 SMG5 SMG7 SMPDL3B SMU1 SMURF2 SNAPC4 SNRNP70 SNRPA SNRPA1 SNRPD1 SNX13 SNX2 SNX21 SOAT1 SOX13 SP4 SP6 SPAG5 SPHK1 SPI1 SPINT2 SPTLC1 SPTLC3 SQSTM1 SRGAP1 SRP9 SRPK1 SRPK2 SRRM1 SRRT SSBP1 SSH3 ST14 ST6GALNAC1 STARD10 STAT1 STIL STK10 STK17B STK26 STK31 STK35 STK38 STRAP STRBP STRN4 STX19 STXBP2 STXBP3 STYK1 SUMO1 SUZ12 SYPL1 TACR1 TACSTD2 TAF12 TAF5 TAPBP TARDBP TARS2 TAS2R8 TAS2R9 TBC1D10B TBC1D31 TBL1XR1 TBL3 TCEAL9 TCERG1 TCF20 TCF3 TCL1A TEAD3 TEC TESK1 TFB2M TFG TFPI2 TGFB1I1 TGFBI TGFBRAP1 TGM2 THBS1 THOP1 THPO TIA1 TIMELESS TIMM17A TIMP2 TINAGL1 TIPE2 TJP1 TK1 TLK2 TM4SF1 TM9SF2 TMC5 TMC8 TMED10 TMED2 TMED9 TMEM126B TMEM144 TMEM184B TMEM214 TMEM230 TMEM43 TMEM59 TMPO TNFAIP1 TNFAIP2 TNFRSF1A TNFRSF21 TNK2 TNP2 TOP2A TOPBP1 TP53 TPD52L1 TPM1 TPR TPRKB TPSAB1 TPST1 TPX2 TRA2B TRAF3IP3 TRAF6 TRAPPC13 TRAT1 TRIM16 TRIM22 TRIM23 TRIM28 TRIP13 TRIP6 TRMT1 TRMT10C TRMT13 TRMT5 TROAP TRPC7 TRRAP TSC2 TSKS TSKU TSN TSPAN1 TSPAN15 TTC22 TTK TUBA1A TUBA1B TUBA3D TUBB TUFT1 TUT4 TWF1 TWSG1 TYMS U2AF2 UBA1 UBA6 UBB UBC UBE2C UBE2H UBE2I UBE2O UBE2S UBE2T UBN1 UBR5 UBTF UBXN4 UCHL5 UCK2 UCKL1 UGP2 UGT1A1 UGT1A7 ULBP2 UNG UQCRC2 URI1 USF2 USP1 USP20 USP22 USP36 USP37 USP39 USP7 UTP4 VAMP3 VDAC1 VGLL1 VHL VIM VKORC1 VPS26C VRK1 VRK2 WDHD1 WDR33 WDR74 WDR77 WDTC1 WRN XAB2 XRCC2 XRCC3 XRCC5 XRCC6 XYLB YAF2 YAP1 YARS1 YBX1 YEATS4 YIPF4 YWHAB YWHAG YWHAZ ZAN ZBTB16 ZBTB17 ZBTB6 ZC3H7B ZCCHC24 ZCCHC3 ZFAND1 ZFP14 ZFYVE21 ZNF107 ZNF124 ZNF138 ZNF165 ZNF184 ZNF227 ZNF273 ZNF335 ZNF358 ZNF500 ZNF574 ZNF611 ZNF668 ZNF669 ZNF670 ZNF678 ZNF692 ZNF749 ZNF75A ZNF768 ZNF771 ZNF780A ZNF92 ZNFX1 ZRANB2 ZWILCH ZWINT ZYX

Column: oncotarget-07-55352.nxml--Gene_A
Caption: sensitivity data in CCLE [21] and NCI60 [22] databases (see Table 3 and Table **4**)  Comparison of drug sensitivity between two groups of cell lines in NCI60 dataCell lines with gene B wild typeEGFRMTORSBMAVEGFR2ESR1PRKM2
Genes (9): ATM CDK1 CHEK2 EGFR KDR MTOR PDGFRA PIK3CA TP53

Column: oncotarget-07-55352.nxml--Gene_B
Genes (37): AR ATM ATRX BRCA2 CDC42BPA CDH11 CDK1 CFI CHEK2 CREBBP CSNK1E CSNK2A1 EGFR EP300 ERBB3 ESR1 GRB2 INSR KDR KMT2A LATS1 MAPK1 MTOR MYLK NF1 NOTCH4 NSD1 PIK3CA PRKCA PTCH1 PTEN PTPN11 SMAD3 TGFBR1 TLR4 TP53 UBR5

Column: oncotarget-07-55352.nxml--GeneA
Genes (6): AR EGFR ESR1 KDR MAPK1 MTOR

Column: oncotarget-07-55352-s005.xlsx-positive_SL_pairs-gene_A
Genes (60): AKT1 AKT3 APEX1 ATM ATR BLM BRCA1 BRCA2 BUB1 CDC42 CDK2 CHKA DHFR EGFR FANCA FANCC FANCD2 FANCE FANCG FEN1 H2AX KRAS MET MMS19 MNAT1 MRE11 MSH2 MUS81 MYC NLK NRAS PARP1 PLK1 POLE POLR2I PRRT2 PSMB2 PTEN PTTG1 RAD51B RAD52 RAD54B RB1 RECQL5 RRM1 SAE1 SEC14L2 SFRP1 SFRP2 SMURF1 STK3 STK33 TBX1 TOP1 TOP2A TP53BP1 TP53BP2 TSC2 TXNRD1 WRN

Column: oncotarget-07-55352-s005.xlsx-positive_SL_pairs-gene_b
Genes (297): ACTR5 ADAM10 AKR1B1 ALDH3B1 ALMS1 ANAPC10 ANAPC4 AP1G1 AQR ARHGEF2 ATM ATXN7L1 B2M BCAS2 BICD2 BLM BLOC1S1 BMAL2 BOP1 BRAF BRCA1 BRCA2 BRD10 BRD9 BRIX1 CAMK1G CARS2 CASP3 CCT7 CD83 CDC23 CDC25C CDC37L1 CDC42BPA CDC42EP5 CDC73 CDK1 CDK12 CDK2 CDK5RAP2 CDK6 CDK7 CEBPD CEP85 CFB CHEK1 CILK1 CLIP4 CLK2 COCH CORT CREBBP CSNK2B CWC22 CYB5R3 DCAF17 DCTN1 DDR1 DDX23 DHFR DIRAS3 DNAJB9 DNM2 DOCK3 DTYMK DUS3L EEF1A2 EIF4A1 EIF4E3 ELK4 EME2 ENO2 ESPL1 EZR FANCD2 FANCG FBH1 FBXL6 FBXW7 FNTB FOXF1 FXYD1 GCN1 GEN1 GPER1 GSK3A GSK3B GSTCD GTPBP8 H1-5 H2AC13 H2BC14 HAGHL HEATR6 HES5 HES6 HKDC1 HOXD4 HSPA5 IDH2 IFIH1 INO80 IREB2 IRS1 JMJD4 KDM5B KISS1R KLF16 KMT2E KPNA6 KRAS LLGL2 LMLN LTA4H LTK LUC7L3 MAP2K1 MAP3K1 MAP3K6 MAPRE1 MBP MDFI MED31 METAP2 MFHAS1 MMS22L MORF4L2 MPC2 MRE11 MSH2 MTNR1A MXD1 MYO3B NAB1 NAMPT NAPA NDUFA13 NEDD8 NHEJ1 NONO NOTCH1 NT5M NUMA1 NUP93 NUP98 NXF1 NXT2 ODAD1 OPRL1 OSBP2 PAK3 PALB2 PANK2 PARP1 PBX3 PCNA PCNX2 PEX13 PFDN6 PIGB PIGN PIK3CA PIK3CB PKMYT1 PKNOX1 PLEK2 PLK1 PLPP3 PNPLA4 POLB POLD1 POLD2 POLG POLM POLR2L POLR3K POU3F3 PPP2CB PRDX3 PRKDC PRPF3 PRPF31 PSMA3 PSMB2 PSMB5 PSMB6 PSMD1 PSMD3 PTEN PTPA PTPN13 PXN RAB9A RAD23B RAD51 RAD52 RAMP1 RAP1B RASSF2 RFC1 RFTN1 RILPL2 RNFT1 RPA1 RPL14 RPL17 RPL18A RPL23A RPL35 RPL37 RPL7 RPS14 RPS16 RPS19 RPS27A RPS3 RREB1 SAMD4B SF3A2 SFPQ SFRP2 SFRP5 SGPP1 SLC25A6 SLC36A1 SLC9A8 SMARCA4 SMURF2 SNCA SNRNP200 SNRPA1 SNRPD2 SNRPF SNW1 SOCS1 SREK1 ST8SIA6 STIL STK32A STK33 SUPT5H SURF4 SUV39H1 SVIL TAF1 TAF6 TBC1D8 TBP TERF1 TFB1M TFDP1 THBD THOC1 TIMELESS TMEM209 TNFRSF10B TONSL TOP1 TOPBP1 TP53 TRAF6 TREX2 TRIM15 TRIM24 TRIM8 TTC27 TTC31 TUBA1A TUBB TXNDC11 UBAP2L UBE2D1 USP1 USP10 VCP VDAC1 VDAC2 VDAC3 VPS25 VWCE WASHC5 WDR48 WNT5A WRN XIAP XRCC1 XRCC3 YME1L1 YWHAE ZBTB48 ZC3H13 ZNF142 ZNF17 ZNF181 ZNF358 ZNF496 ZNF764
